Gene lists read by software from the paper's tables and supplementary files (Rummagene). Names were converted to human gene symbols, whatever the organism studied; row order is not kept.

Genes (15): AKT3 ARID1A ATM BRAF BRCA2 CHD1L DNAH5 EXO1 KRAS LRP2 NF1 RB1 RHEB STK11 TP53
Column: mmc1.docx-0-Genes_of_interest

Paper: PMC11752127
